Paper: PMC9636548 (part 1 of 5)
Gene lists read by software from the paper's tables and supplementary files (Rummagene). Names were converted to human gene symbols, whatever the organism studied; row order is not kept.

Column: mmc22.xlsx-S_Fig14A_VennDPPSMito_Sen_Am_Hu-GeneName
Caption: S8, S9, S10, S11, S12, S13, S14, S15, S16, S17, S18, S19, S20, S21, **S22**  Table S22. Comparison of DEpP, DPPS to verified databases, related to Figure 6
Genes (2105): AADAT AAK1 AARS2 AASS ABAT ABCA1 ABCA9 ABCB10 ABCB6 ABCB7 ABCB8 ABCD1 ABCD3 ABCF1 ABHD10 ABHD11 ABI3 ABLIM1 ABLIM2 ABLIM3 ACAA1 ACAA2 ACACA ACACB ACAD10 ACAD11 ACAD8 ACAD9 ACADL ACADM ACADS ACADSB ACADVL ACAT1 ACCS ACD ACE ACIN1 ACKR1 ACLY ACO2 ACOD1 ACOT11 ACOT13 ACOT2 ACOT7 ACOT9 ACP6 ACSF2 ACSF3 ACSL1 ACSL6 ACSM1 ACSM2A ACSM2B ACSM3 ACSM4 ACSM5 ACSS1 ACSS3 ACTA2 ADAMTS4 ADCK1 ADCK2 ADCK5 ADCY10 ADHFE1 AFAP1L1 AFDN AFG1L AFG3L2 AGER AGK AGMAT AGO1 AGO2 AGO3 AGO4 AGPAT4 AGPAT5 AGR2 AGT AGXT AGXT2 AHCYL1 AHNAK AIFM1 AIFM2 AIFM3 AIM2 AK2 AK3 AK4 AKAP1 AKAP10 AKAP13 AKAP6 AKR1B1 AKR1B10 AKR7A2 AKT1S1 ALAS1 ALAS2 ALDH18A1 ALDH1B1 ALDH1L1 ALDH1L2 ALDH2 ALDH3A2 ALDH4A1 ALDH5A1 ALDH6A1 ALDH7A1 ALDH9A1 ALG9 ALKBH1 ALKBH7 ALOX15B ALPK3 AMACR AMOT AMPD1 AMT ANAPC1 ANAPC10 ANAPC11 ANAPC2 ANAPC4 ANAPC5 ANAPC7 ANGEL2 ANK2 ANKRD2 ANTKMT ANXA5 ANXA7 AP3D1 APEX1 APOO APOOL APPL1 AR ARF5 ARFGEF1 ARG2 ARHGAP12 ARHGAP21 ARHGAP45 ARHGDIA ARHGEF1 ARHGEF17 ARHGEF18 ARHGEF2 ARHGEF7 ARK2N ARL2 ARMC10 ARMCX1 ARMCX2 ARMCX3 ARMCX6 ARPC1B ARPP19 ARPP21 ARVCF ASAP3 ASB3 ASF1A ASPH ASPNAT ASS1 ATAD3A ATAD3B ATF7IP ATG2A ATM ATP23 ATP2B2 ATP5F1A ATP5F1B ATP5F1C ATP5F1D ATP5F1E ATP5IF1 ATP5MC1 ATP5MC2 ATP5MC3 ATP5ME ATP5MF ATP5MF-PTCD1 ATP5MG ATP5MJ ATP5MK ATP5PB ATP5PD ATP5PF ATP5PO ATP8A1 ATPAF1 ATPAF2 ATPSCKMT ATXN2L AUH AUP1 AURKA AURKAIP1 AURKB AXL B3GAT1 BACH1 BAG3 BAX BBC3 BCAS3 BCAT2 BCKDHA BCKDHB BCKDK BCL2 BCL2A1 BCL2L1 BCL2L10 BCL2L11 BCL2L2 BCO2 BCS1L BDH1 BHLHE40 BID BIK BIN1 BIRC5 BLK BLOC1S1 BLVRA BMAL1 BMERB1 BMI1 BNIP3L BOK BOLA3 BPHL BRCA1 BTG3 BUB1 BUB1B C10orf71 C12orf43 C15orf61 C1QBP C2orf69 C5orf63 C6orf136 C8orf82 CA5A CA5B CABIN1 CALD1 CALR CAMK2A CAMK2B CAMK2G CAMKK1 CAMLG CAP2 CAPZB CARS2 CASP3 CASP8 CASP9 CAST CAT CAV1 CAVIN1 CAVIN2 CAVIN4 CBR3 CBR4 CBS CBX2 CBX4 CBX6 CBX7 CBX8 CC2D1B CCDC124 CCDC127 CCDC51 CCDC90B CCN1 CCNA1 CCNA2 CCND1 CCNE1 CCNE2 CCS CD33 CD44 CDC16 CDC23 CDC26 CDC27 CDK1 CDK16 CDK18 CDK2 CDK2AP1 CDK4 CDK5RAP1 CDK6 CDKN1C CDKN2A CDKN2B CDKN2C CDKN2D CEBPB CEBPG CEP128 CEP170 CEP68 CEP89 CHCHD1 CHCHD10 CHCHD4 CHCHD5 CHCHD6 CHCHD7 CHDH CHEK1 CHPT1 CIP2A CISD1 CISD3 CKB CKMT1A CKMT1B CKMT2 CLASP1 CLASP2 CLDN5 CLIP1 CLPB CLPP CLPX CLU CLYBL CMC1 CMC2 CMC4 CMPK2 CMYA5 CNBP CNOT6 CNOT6L CNST COA1 COA3 COA4 COA5 COA6 COA7 COA8 COASY COMTD1 COQ10A COQ10B COQ2 COQ3 COQ4 COQ5 COQ6 COQ7 COQ8A COQ8B COQ9 CORO6 COX10 COX11 COX14 COX15 COX16 COX17 COX18 COX19 COX20 COX4I1 COX4I2 COX5A COX5B COX6A1 COX6A2 COX6B1 COX6B2 COX6C COX7A1 COX7A2 COX7A2L COX7B COX7B2 COX7C COX8A COX8C COXFA4 COXFA4L3 CPEB1 CPOX CPS1 CPT1A CPT1B CPT1C CPT2 CRAT CRIP2 CRLS1 CROT CRTC1 CRTC3 CRY1 CRYAB CRYBG3 CRYZ CS CSDC2 CSKMT CSNK1A1 CSNK2A1 CSRP3 CTIF CTNNAL1 CTNNB1 CTNND1 CTSD CTSZ CUL4A CXCL1 CXCL8 CXCR2 CYB5B CYB5R3 CYC1 CYCS CYP11A1 CYP11B1 CYP11B2 CYP24A1 CYP27B1 D2HGDH DAP3 DAPK2 DARS2 DBI DBNL DBT DCAKD DCLK1 DCTN4 DDB2 DDX17 DDX20 DDX28 DECR1 DELE1 DEPTOR DES DGCR8 DGKZ DGLUCY DGUOK DHCR24 DHCR7 DHODH DHRS1 DHRS2 DHRS4 DHRS7B DHTKD1 DHX29 DHX30 DHX57 DHX9 DIABLO DIP2C DKC1 DKK1 DLAT DLD DLST DLX2 DMAC1 DMAC2 DMAC2L DMD DMGDH DMPK DMTN DNA2 DNAJA3 DNAJC11 DNAJC15 DNAJC19 DNAJC25 DNAJC28 DNAJC30 DNAJC4 DNLZ DNMT3A DNPH1 DOCK6 DOCK7 DPY30 DPYSL2 DPYSL3 DTNA DTYMK DUS2 DUSP16 DUSP26 DUSP3 DUSP4 DUSP6 DUT DYNC1LI2 E2F1 E2F2 E2F3 E2F7 E2F8 EARS2 ECH1 ECHDC1 ECHDC2 ECHDC3 ECHS1 ECI1 ECI2 ECRG4 ECSIT EED EEF1A1 EEF1B2 EEF2 EEF2K EFHD1 EGFR EGR1 EHBP1L1 EHF EHHADH EHMT1 EHMT2 EI24 EIF3A EIF4B EIF4ENIF1 EIF4G1 EIF5A EIF5B ELAC2 EMILIN2 EML1 ENAH ENDOG ENG ENSA EPB41 EPHA3 EPHX2 ERAL1 ERBB2 EREG ERF ERG ERGIC2 ERRFI1 ESR2 ESYT2 ETFA ETFB ETFBKMT ETFDH ETFRF1 ETHE1 ETS1 ETS2 EWSR1 EXD2 EXOC1 EXOC7 EXOG EZH2 FABP1 FABP3 FAHD1 FAHD2A FAM110B FAM162A FAM185A FAM241B FAM53C FANCD2 FARP1 FARS2 FARSB FASN FASTK FASTKD1 FASTKD2 FASTKD3 FASTKD4 FASTKD5 FBXL4 FBXO31 FDPS FDX1 FDX2 FDXR FECH FGD5 FGF13 FGF2 FGFR2 FH FHIT FHL1 FHL3 FHOD1 FHOD3 FILIP1 FILIP1L FIS1 FKBP10 FKBP3 FKBP8 FLAD1 FLNA FLNB FLNC FMC1 FMNL1 FNBP1 FNTA FOS FOXA1 FOXA2 FOXA3 FOXM1 FOXO1 FOXO3 FOXRED1 FPGS FTH1 FTMT FUNDC1 FUNDC2 FXN FXR1 FYN FZR1 G6PD GADD45G GADD45GIP1 GAPDH GARS1 GATA4 GATB GATC GATD3 GATM GCAT GCDH GCSH GDAP1 GFER GFM1 GFM2 GHITM GHR GKN1 GLB1 GLDC GLOD4 GLRX2 GLRX5 GLS GLS2 GLUD1 GLUD2 GLYAT GLYCTK GNAO1 GNG11 GOLGA4 GOLPH3 GOT2 GPAM GPAT2 GPD2 GPHN GPI GPT2 GPX1 GPX4 GRHPR GRIP2 GRK6 GRPEL1 GRPEL2 GRSF1 GSK3B GSR GSTK1 GSTZ1 GTPBP10 GTPBP3 GTPBP6 GUCY2C GUF1 GUK1 GYS1 H2AB1 H2AC14 H2AC18 H2AC19 H2AC20 H2AC4 H2AC6 H2AC7 H2AC8 H2AX H2AZ1 H2BC1 H2BC11 H2BC12 H2BC13 H2BC14 H2BC15 H2BC17 H2BC26 H2BC3 H2BC5 H2BC9 H3-3A H3-3B H3C1 H3C10 H3C11 H3C12 H3C13 H3C14 H3C15 H3C2 H3C3 H3C4 H3C6 H3C7 H3C8 H4C1 H4C11 H4C12 H4C13 H4C14 H4C15 H4C16 H4C2 H4C3 H4C4 H4C6 H4C8 H4C9 HADH HADHA HADHB HAGH HAO2 HARS2 HAVCR2 HBEGF HBS1L HCCS HDAC1 HDAC4 HDHD3 HDHD5 HDLBP HEBP1 HELLS HEMK1 HEPACAM HERC1 HIBADH HIBCH HIF1A HIGD1A HIGD2A HINT1 HINT2 HINT3 HIRA HIVEP1 HIVEP2 HJURP HK3 HMGB1 HMGCL HMGCS2 HNRNPA1L2 HNRNPA3 HNRNPD HOGA1 HOOK2 HPDL HRAS HSCB HSD17B10 HSD17B4 HSD17B8 HSDL1 HSDL2 HSPA12B HSPA1L HSPA5 HSPA9 HSPB1 HSPB2 HSPB6 HSPB7 HSPB8 HSPD1 HSPE1 HTATIP2 HTATSF1 HTD2 HTRA2 HTT HUWE1 IARS2 IBA57 ID1 ID2 ID4 IDE IDH1 IDH2 IDH3A IDH3B IDH3G IDI1 IDO1 IFI16 IFI27 IFNG IGF1 IGF1R IGF2R IGFBP1 IGFBP3 IGFBP5 IGFBP6 IGFBP7 IL12B IL15 IL1A IL21 IL4 IL6 ILF3 IMMP1L IMMP2L IMMT ING1 ING2 INPP5D IQSEC1 IRF3 IRF5 IRF7 IRS1 IRS2 ISCA1 ISCA2 ISCU ISOC2 ITGB1BP2 ITPK1 ITPKB ITSN1 ITSN2 IVD JDP2 JPH1 JPH2 JSRP1 KALRN KANK2 KANK3 KARS1 KAT6A KCNB1 KCNJ12 KCNN3 KDM4A KDM5B KDM6B KGD4 KIAA0930 KIAA1217 KIAA1671 KIF1C KIF2C KIT KL KLHL24 KMO KPNA3 KRAS KRT5 KSR2 KYAT3 L2HGDH LACTB LACTB2 LAP3 LARP1 LARP4B LARS2 LATS1 LDB3 LDHAL6B LDHB LDHD LDLRAP1 LEMD2 LEO1 LETM1 LETM2 LETMD1 LGALS3 LIAS LIMCH1 LIMD1 LIMK1 LIPT1 LIPT2 LMCD1 LMO7 LMOD1 LMOD2 LMOD3 LNPEP LONP1 LPIN1 LRCH3 LRRC47 LRRC49 LSM14A LUZP1 LYPLA1 LYPLAL1 LYRM1 LYRM2 LYRM4 LYRM7 LYRM9 MACROD1 MAD2L1 MAD2L1BP MAGEA2 MAGOH MAGOHB MAIP1 MALSU1 MAML1 MAOA MAOB MAP1S MAP2 MAP2K3 MAP2K4 MAP2K7 MAP3K1 MAP3K20 MAP3K5 MAP3K6 MAP3K7 MAP4 MAP4K1 MAP4K3 MAP7D1 MAPK10 MAPK11 MAPK12 MAPK14 MAPK7 MAPK8 MAPKAPK2 MAPKAPK3 MAPKAPK5 MAPRE3 MAPT MARCHF5 MARCHF7 MARCKS MARK2 MARK3 MARS2 MAST1 MAST4 MATK MBP MCAT MCCC1 MCCC2 MCCD1 MCEE MCL1 MCM3AP MCRIP2 MCRS1 MCU MCUB MCUR1 MDFIC MDH1 MDH2 MDM2 ME2 ME3 MECR MEF2D METAP1D METTL15 METTL17 METTL4 METTL5 METTL8 MFF MFN1 MFN2 MGARP MGME1 MGST1 MGST3 MICAL3 MICALL1 MICOS10 MICOS13 MICU1 MICU2 MICU3 MIF MIGA1 MIGA2 MIMS1 MIMS2 MINK1 MIPEP MISO1 MIX23 MLIP MLXIPL MLYCD MMAA MMAB MMADHC MMP7 MMP9 MMUT MOB3A MOCS1 MORC3 MOV10 MPC1 MPC1L MPC2 MPST MPV17 MPV17L MPV17L2 MRC2 MRE11 MRM1 MRM2 MRM3 MRPL1 MRPL10 MRPL11 MRPL12 MRPL13 MRPL14 MRPL15 MRPL16 MRPL17 MRPL18 MRPL19 MRPL2 MRPL20 MRPL21 MRPL22 MRPL23 MRPL24 MRPL27 MRPL28 MRPL3 MRPL30 MRPL32 MRPL33 MRPL34 MRPL35 MRPL36 MRPL37 MRPL38 MRPL39 MRPL4 MRPL40 MRPL41 MRPL42 MRPL43 MRPL44 MRPL45 MRPL46 MRPL47 MRPL48 MRPL49 MRPL50 MRPL51 MRPL52 MRPL53 MRPL54 MRPL55 MRPL57 MRPL58 MRPL9 MRPS10 MRPS11 MRPS12 MRPS14 MRPS15 MRPS16 MRPS17 MRPS18A MRPS18B MRPS18C MRPS2 MRPS21 MRPS22 MRPS23 MRPS24 MRPS25 MRPS26 MRPS27 MRPS28 MRPS30 MRPS31 MRPS33 MRPS34 MRPS35 MRPS5 MRPS6 MRPS7 MRPS9 MRRF MRS2 MSN MSRA MSRB2 MT-ATP6 MT-ATP8 MT-CO1 MT-CO2 MT-CO3 MT-CYB MT-ND1 MT-ND2 MT-ND3 MT-ND4 MT-ND4L MT-ND5 MT-ND6 MTARC1 MTARC2 MTCH1 MTCH2 MTDH MTERF1 MTERF2 MTERF3 MTERF4 MTFMT MTFR1 MTFR1L MTFR2 MTG1 MTG2 MTHFD1L MTHFD2 MTHFD2L MTHFS MTIF2 MTIF3 MTM1 MTO1 MTOR MTPAP MTRF1 MTRF1L MTRFR MTX1 MTX2 MTX3 MUL1 MUTYH MVK MXD1 MXD4 MYBPC1 MYBPC2 MYC MYCBP2 MYCT1 MYG1 MYH13 MYLK MYLK2 MYLK3 MYO18A MYO18B MYO19 MYOM1 MYOM2 MYOT MYOZ1 MYOZ3 MYPN NACA NADK NADK2 NAGS NAMPT NANOG NARS1 NARS2 NAXD NAXE NBN NBR1 NCAM1 NCK1 NCOA5 NDE1 NDN NDRG2 NDUFA1 NDUFA10 NDUFA11 NDUFA12 NDUFA13 NDUFA2 NDUFA3 NDUFA5 NDUFA6 NDUFA7 NDUFA8 NDUFA9 NDUFAB1 NDUFAF1 NDUFAF2 NDUFAF3 NDUFAF4 NDUFAF5 NDUFAF6 NDUFAF7 NDUFAF8 NDUFB1 NDUFB10 NDUFB11 NDUFB2 NDUFB3 NDUFB4 NDUFB5 NDUFB6 NDUFB7 NDUFB8 NDUFB9 NDUFC1 NDUFC2 NDUFS1 NDUFS2 NDUFS3 NDUFS4 NDUFS5 NDUFS6 NDUFS7 NDUFS8 NDUFV1 NDUFV2 NEB NEDD1 NEDD8 NEK1 NEK6 NEU4 NEXN NFATC1 NFE2L2 NFIB NFIX NFKB1 NFS1 NFU1 NGRN NIF3L1 NINJ1 NIPSNAP1 NIPSNAP2 NIPSNAP3A NIPSNAP3B NIT1 NIT2 NLN NLRX1 NME3 NME4 NME6 NMNAT3 NNT NOA1 NOCT NOS1 NOSTRIN NOTCH3 NOX4 NPTXR NR1H2 NR2E1 NR3C1 NRAP NRDC NSMCE2 NSUN2 NSUN3 NSUN4 NT5DC2 NT5DC3 NT5M NTHL1 NTN4 NUAK1 NUBPL NUCLEOLIN NUDT13 NUDT2 NUDT5 NUDT6 NUDT8 NUDT9 NUP214 OAT OBSCN OCIAD2 OGDHL OGG1 OMA1 OPA1 OPA3 OPTN OSBP OSBPL11 OSBPL6 OSBPL9 OSGEPL1 OTC OTX2 OXA1L OXCT1 OXCT2 OXLD1 OXNAD1 OXR1 OXSM OXSR1 P3H1 PABPC5 PAICS PAK4 PALM PALM2AKAP2 PALMD PAM16 PANK2 PARK7 PARL PARN PARP1 PARS2 PARVA PATZ1 PAX3 PAXX PBXIP1 PC PCBD2 PCCA PCCB PCGF2 PCK2 PCM1 PCNA PCYOX1 PCYT1A PDAP1 PDCD10 PDE12 PDE2A PDE4A PDE4B PDE4D PDF PDGFB PDHA1 PDHA2 PDHB PDHX PDIK1L PDK1 PDK2 PDK3 PDK4 PDLIM1 PDLIM3 PDLIM5 PDLIM7 PDP1 PDP2 PDPK1 PDPR PDSS1 PDSS2 PDZD2 PERM1 PET100 PET117 PEX10 PEX11B PEX16 PEX19 PFKM PGAM2 PGAM5 PGD PGR PGS1 PHB1 PHB2 PHC1 PHC2 PHKA1 PHKA2 PHKB PHLDB1 PHYH PIAS4 PICK1 PIF1 PIGBOS1 PIK3C2A PIK3CA PIK3R5 PIM1 PIN1 PINK1 PIP5K1A PISD PITRM1 PLA2G4C PLA2R1 PLAUR PLCB3 PLCL1 PLD6 PLEC PLEKHF2 PLGRKT PLIN4 PLK1 PLN PLPBP PLPP7 PLSCR3 PMAIP1 PMPCA PMPCB PMVK PNKD PNN PNPLA6 PNPLA8 PNPO PNPT1 POGZ POLB POLDIP2 POLG POLG2 POLQ POLRMT POT1 POU2F1 POU5F1 PPA2 PPARD PPARG PPFIA1 PPIF PPM1A PPM1B PPM1D PPM1K PPOX PPP1R12B PPP1R13B PPP1R14A PPP1R14C PPP1R16A PPP1R1A PPP1R1C PPP1R3A PPP2R3A PPP2R5A PPP2R5D PPP3CB PPP3CC PPTC7 PRAG1 PRDX2 PRDX3 PRDX4 PRDX5 PRDX6 PRELID1 PRELID2 PRELID3A PRELID3B PREPL PRG2 PRIMPOL PRKAA2 PRKACA PRKAG2 PRKAR2A PRKCD PRKCH PRKCI PRKDC PRKN PRKRA PRL PRMT6 PROB1 PRODH PRODH2 PRORP PROX1 PRPF19 PRRC2A PRSS35 PRXL2A PSMB5 PSMD11 PSMD14 PTCD1 PTCD2 PTCD3 PTDSS2 PTEN PTGES2 PTGR3 PTPMT1 PTPN11 PTRH1 PTRH2 PTTG1 PUS1 PUSL1 PXMP2 PXMP4 PXN PYCR1 PYCR2 PYGB PYURF QDPR QRSL1 QTRT1 RAB12 RAB24 RAB2B RAB5IF RABGEF1 RAC1 RAD21 RAD50 RAN RANBP2 RAPGEF1 RAPGEF2 RARS2 RASA4B RASGRF2 RASSF1 RB1 RBBP4 RBBP7 RBFA RBL1 RBL2 RBM38 RBP2 RBX1 RCC1L RCSD1 RDH13 RDH14 RECQL4 REEP1 RELA REPS1 REXO2 RFK RHOA RHOT1 RHOT2 RIDA RING1 RIPOR1 RIT1 RLIG1 RMDN1 RMDN3 RMND1 RNASEH1 RNASEL RNASET2 RNF114 RNF123 RNF2 RNF31 ROCK2 ROMO1 RPIA RPL34 RPL5 RPS27A RPS6KA3 RPS6KA6 RPS6KB1 RPS6KB2 RPTOR RPUSD3 RPUSD4 RRAGC RRM1 RRM2 RSAD1 RSL1D1 RTL10 RTN4IP1 RUNX1 RUVBL2 S100A6 SAMM50 SARDH SARS2 SATB1 SCMH1 SCO1 SCO2 SCP2 SDC2 SDHA SDHAF1 SDHAF2 SDHAF3 SDHAF4 SDHB SDHC SDHD SDR39U1 SDSL SEC22B SELENOH SELENON SELENOO SENP1 SENP2 SENP7 SEPTIN4 SEPTIN9 SERAC1 SERBP1 SERHL2 SERPINE1 SETD3 SETD9 SFN SFXN1 SFXN2 SFXN3 SFXN4 SFXN5 SGK1 SH3KBP1 SH3RF2 SHANK3 SHMT2 SHROOM4 SIK1 SIN3B SIRT1 SIRT3 SIRT4 SIRT5 SIRT6 SIX1 SKIL SLAIN2 SLC12A2 SLC13A3 SLC16A1 SLC16A7 SLC20A2 SLC25A1 SLC25A10 SLC25A12 SLC25A13 SLC25A14 SLC25A15 SLC25A16 SLC25A18 SLC25A19 SLC25A20 SLC25A21 SLC25A22 SLC25A23 SLC25A24 SLC25A25 SLC25A26 SLC25A27 SLC25A28 SLC25A29 SLC25A3 SLC25A30 SLC25A31 SLC25A32 SLC25A33 SLC25A34 SLC25A35 SLC25A36 SLC25A37 SLC25A38 SLC25A39 SLC25A4 SLC25A40 SLC25A41 SLC25A42 SLC25A43 SLC25A44 SLC25A45 SLC25A46 SLC25A47 SLC25A48 SLC25A5 SLC25A51 SLC25A52 SLC25A53 SLC25A6 SLC30A9 SLC38A1 SLC41A3 SLC43A2 SLC66A2 SLC8B1 SLIRP SMAD1 SMAD2 SMAD3 SMAD4 SMAD5 SMAD6 SMAD7 SMAD9 SMARCA2 SMARCB1 SMC5 SMC6 SMDT1 SMG1 SMIM20 SMIM8 SMPX SMTN SMTNL1 SMTNL2 SMURF2 SNAI1 SNAP29 SNTB1 SOCS1 SOD1 SOD2 SORBS1 SOX2 SOX5 SPAG9 SPATA19 SPATA20 SPEG SPG7 SPHK2 SPHKAP SPIN1 SPINT2 SPIRE1 SPOP SPR SPRYD4 SPTB SPTLC2 SQOR SQSTM1 SRC SREBF1 SRF SRRM1 SRRM2 SSBP1 SSH1 STAR STARD7 STAT1 STAT3 STAT6 STAU2 STBD1 STIM1 STK32C STK40 STMN1 STOM STOML2 STUB1 STX17 STYX STYXL1 SUCLA2 SUCLG1 SUCLG2 SUGCT SUN1 SUOX SUPT5H SUPV3L1 SURF1 SUZ12 SVIL SYK SYNE1 SYNE2 SYNJ2BP SYNM SYNPO SYNPO2 SYNPO2L TAB2 TACC2 TACC3 TACO1 TADA3 TAGLN TAMM41 TAOK1 TARS2 TBC1D1 TBC1D10B TBC1D15 TBC1D24 TBC1D4 TBX15 TBX2 TBX3 TBXA2R TCAIM TCF3 TDRKH TEAD1 TEFM TERF1 TERF2 TERF2IP TERT TFAM TFAP4 TFB1M TFB2M TFDP1 TFEB TGFB1 TGFB1I1 TGFB2 TH THEM4 THEM5 THEM6 THG1L THNSL1 THOC5 TIMCC TIMM10 TIMM10B TIMM13 TIMM17A TIMM17B TIMM21 TIMM22 TIMM23 TIMM29 TIMM44 TIMM8A TIMM8B TIMM9 TIMMDC1 TINF2 TJP1 TJP2 TK2 TLE3 TLR3 TMCC2 TMCC3 TMEM100 TMEM126A TMEM126B TMEM140 TMEM143 TMEM14C TMEM177 TMEM186 TMEM205 TMEM38A TMEM65 TMEM70 TMLHE TMPO TMSB4X TNF TNFSF13 TNFSF15 TNIK TNNI1 TNNT3 TNRC6A TNRC6B TNRC6C TNS1 TOM1 TOM1L2 TOMM20 TOMM20L TOMM22 TOMM40 TOMM40L TOMM5 TOMM6 TOMM7 TOMM70 TOP1 TOP1MT TOP3A TOPBP1 TP53 TP63 TP73 TPD52L1 TPPP TPR TRA2B TRAP1 TRAPPC12 TRDN TRIAP1 TRIM10 TRIM3 TRIP10 TRIT1 TRMT1 TRMT10C TRMT2B TRMT5 TRMT61B TRMU TRNT1 TRPM8 TRUB2 TSC2 TSC22D1 TSFM TSLP TSPO TST TSTD1 TSTD3P TTC19 TTN TUFM TWIST1 TWNK TXN TXN2 TXNIP TXNRD1 TXNRD2 TYK2 TYMS UBA52 UBAP2L UBC UBE2C UBE2D1 UBE2E1 UBE2O UBE3A UBN1 UBR4 UBTD1 UCK1 UCP1 UCP2 UCP3 UHRF1 ULK1 UNC45B UNG UQCC1 UQCC2 UQCC3 UQCC4 UQCR10 UQCR11 UQCRB UQCRC1 UQCRC2 UQCRFS1 UQCRH UQCRQ URI1 USP1 USP19 USP2 USP24 USP30 USP8 VAPA VAPB VARS2 VDAC2 VDAC3 VEGFA VENTX VIM VIPAS39 VPS50 VWA8 WARS2 WFS1 WHAMM WIPF3 WNK1 WNT16 WNT2 WNT5A WRN WT1 WWP1 XAF1 XIRP1 XIRP2 XPNPEP3 YARS2 YBEY YBX3 YME1L1 YPEL3 YRDC YY1 ZBTB7A ZC3H12B ZC3H18 ZFP36 ZFYVE26 ZMAT3 ZMPSTE24 ZMYND11 ZNF148 ZNF830 ZSWIM8 ZYX

Column: mmc22.xlsx-S_Fig14A_VennDPPSMito_Sen_Am_Hu-Human_GeneNames; mmc22.xlsx-S_Fig14B_VennDPPS_Am_Ex_Telomer-Human_GeneNames; mmc22.xlsx-SFig14C_VennDPPS_TF_Kinase_AmHu-Human_GeneNames; mmc22.xlsx-S_Fig14D_VennDPPS_Am_Ex_Databas-Human_GeneNames; mmc12.xlsx-Fig1A_Human_Mouse_DPPS-Human_GeneNames; and 16 more
Caption: S8, S9, S10, S11, S12, S13, S14, S15, S16, S17, S18, S19, S20, S21, **S22**  Table S22. Comparison of DEpP, DPPS to verified databases, related to Figure 6
Genes (516): AAK1 ABCF1 ABLIM1 ABLIM2 ABLIM3 ACACA ACACB ACAD9 ACADVL ACE ACIN1 ACTA2 ADAMTS4 AFAP1L1 AFDN AHNAK AKAP1 AKAP13 AKAP6 AKT1S1 ALG9 ALPK3 AMOT AMPD1 ANK2 ANKRD2 ANXA7 AP3D1 APPL1 ARFGEF1 ARHGAP12 ARHGAP21 ARHGAP45 ARHGDIA ARHGEF1 ARHGEF17 ARHGEF18 ARHGEF2 ARHGEF7 ARK2N ARPP19 ARPP21 ARVCF ASAP3 ASB3 ATG2A ATP2B2 ATP8A1 ATXN2L AUP1 BAG3 BCAS3 BCKDHA BIN1 BMERB1 BNIP3L C10orf71 CALD1 CAMK2A CAMK2B CAMK2G CAMKK1 CAMLG CAP2 CAPZB CAST CAVIN1 CAVIN2 CAVIN4 CC2D1B CCDC124 CCS CD33 CDK16 CEP128 CEP170 CEP68 CLASP1 CLASP2 CLDN5 CLIP1 CMYA5 CNBP CNST CORO6 CRIP2 CRTC1 CRTC3 CRYAB CRYBG3 CSDC2 CSRP3 CTIF CTNNB1 CTNND1 CUL4A DAPK2 DBNL DCLK1 DCTN4 DDX17 DDX20 DEPTOR DES DGKZ DHCR7 DHX29 DHX57 DIP2C DMD DMTN DNAJC25 DNPH1 DOCK6 DOCK7 DPYSL2 DPYSL3 DTNA DUSP26 DYNC1LI2 E2F8 ECHDC1 EEF2 EEF2K EHBP1L1 EI24 EIF3A EIF4B EIF4ENIF1 EIF4G1 EIF5B EMILIN2 EML1 ENAH ENSA EPB41 ERG ESYT2 EXOC1 EXOC7 FABP3 FAM110B FAM241B FAM53C FARP1 FARSB FGD5 FGF13 FHL1 FHL3 FHOD1 FHOD3 FILIP1 FILIP1L FKBP3 FKBP8 FLNA FLNB FLNC FMNL1 FNBP1 FNTA FUNDC2 FXR1 FYN GAPDH GHR GOLGA4 GPHN GRIP2 GYS1 HBS1L HDLBP HERC1 HIVEP2 HNRNPA1L2 HNRNPA3 HNRNPD HOOK2 HSPA12B HSPA1L HSPB1 HSPB6 HSPB7 HSPB8 HTATSF1 HTT HUWE1 IGF2R IMMT INPP5D IQSEC1 IRS1 IRS2 ITGB1BP2 ITSN1 JPH1 JPH2 JSRP1 KALRN KANK2 KANK3 KCNB1 KCNN3 KIAA0930 KIAA1217 KIAA1671 KIF1C KLHL24 KPNA3 LARP1 LARP4B LDB3 LDLRAP1 LEMD2 LIMCH1 LIMD1 LMCD1 LMO7 LMOD1 LMOD2 LMOD3 LNPEP LPIN1 LRCH3 LRRC47 LRRC49 LSM14A LUZP1 MAP1S MAP2 MAP2K4 MAP3K20 MAP4 MAP4K3 MAP7D1 MAPK12 MAPK14 MAPKAPK2 MAPRE3 MAPT MARCHF7 MARCKS MARK2 MARK3 MAST1 MAST4 MBP MDFIC MEF2D MFF MICAL3 MICALL1 MINK1 MLIP MLXIPL MRC2 MTDH MTFR1L MTM1 MTOR MUL1 MYBPC1 MYBPC2 MYCBP2 MYCT1 MYH13 MYLK MYLK2 MYLK3 MYO18A MYO18B MYOM1 MYOM2 MYOT MYOZ1 MYOZ3 MYPN NACA NARS1 NCK1 NCOA5 NDE1 NDRG2 NEB NEDD1 NEDD8 NEXN NFATC1 NFIB NFIX NOS1 NOSTRIN NR3C1 NRAP NRDC NUCLEOLIN NUP214 OBSCN OPTN OSBP OSBPL11 OSBPL6 OSBPL9 OXR1 OXSR1 PALM PALM2AKAP2 PALMD PARN PARVA PAXX PBXIP1 PCM1 PCYOX1 PCYT1A PDAP1 PDE4A PDE4B PDE4D PDHA1 PDHA2 PDLIM1 PDLIM3 PDLIM5 PDLIM7 PERM1 PEX10 PEX16 PFKM PGAM2 PHKA1 PHKA2 PHKB PHLDB1 PIP5K1A PLA2G4C PLCB3 PLCL1 PLEC PLEKHF2 PLIN4 PLN PLPP7 PNN PNPLA6 POGZ PPFIA1 PPM1A PPP1R12B PPP1R14A PPP1R14C PPP1R16A PPP1R1A PPP1R1C PPP1R3A PPP2R3A PPP2R5A PPP2R5D PPP3CB PPP3CC PRAG1 PRKAA2 PRKAG2 PRKAR2A PRKRA PROB1 PRRC2A PSMD11 PTDSS2 PTPN11 PXN PYGB RAB12 RAB2B RABGEF1 RANBP2 RAPGEF1 RAPGEF2 RASA4B RASGRF2 RCSD1 REEP1 REPS1 RIPOR1 RLIG1 RNF123 RNF31 ROCK2 RPL34 RPS6KA3 RPS6KB1 RPS6KB2 RPTOR RRAGC SAMM50 SDC2 SEC22B SENP7 SEPTIN9 SERBP1 SETD3 SH3KBP1 SH3RF2 SHANK3 SHROOM4 SLAIN2 SLC12A2 SLC16A1 SLC16A7 SLC20A2 SLC25A4 SLC25A46 SLC38A1 SLC41A3 SLC43A2 SLC66A2 SMTN SMTNL1 SMTNL2 SNAP29 SNTB1 SORBS1 SPAG9 SPEG SPR SPTB SQSTM1 SRRM1 SRRM2 SSH1 STAU2 STBD1 STIM1 STMN1 STOM STUB1 STYX SUN1 SVIL SYNE1 SYNE2 SYNM SYNPO SYNPO2 SYNPO2L TAB2 TACC2 TAOK1 TBC1D1 TBC1D10B TBC1D15 TBC1D24 TBC1D4 TBX15 TBXA2R TEAD1 TFEB TH THEM6 THOC5 TIMMDC1 TJP1 TJP2 TLE3 TMCC2 TMCC3 TMEM100 TMEM38A TMPO TNIK TNNI1 TNNT3 TNS1 TOM1 TOM1L2 TOMM20 TPD52L1 TPPP TRA2B TRAPPC12 TRDN TRIM3 TRIP10 TSC2 TTN UBAP2L UBE2O UBR4 UCK1 ULK1 UNC45B URI1 USP19 USP2 USP24 USP8 VAPA VAPB VIM VIPAS39 VPS50 WFS1 WHAMM WIPF3 WNK1 XIRP1 XIRP2 YBX3 ZC3H12B ZC3H18 ZFP36 ZFYVE26 ZNF830 ZSWIM8 ZYX
